Paper: PMC5130061
Source: Rummagene, which extracts columns of genes from supplementary tables. Genes are given as human symbols even where the study used another organism, and not in the table's order.

Column: jpga-63-e205.nxml--Gen_inheritance
Genes (5): HAMP HJV TFR2 HFE SLC40A1
